Gene lists read by software from the paper's tables and supplementary files (Rummagene). Names were converted to human gene symbols, whatever the organism studied; row order is not kept.

Genes (986): AACS, AAMDC, ABCA1, ABCA7, ABCC4, ABCE1, ABHD8, ACAT2, ACBD7, ACOT7, ACSL3, ACSL5, ACSS2, ADA2, ADARB1, ADD3, ADIPOR2, ADM, ADNP2, ADRB2, ADSS2, AEN, AFG3L2, AFMID, AGTPBP1, AKAP13, AKAP8, ALAD, ALDH1A1, ALDH2, ALDH3A2, ALG13, ALG14, ALG8, ALOX5, ALS2, AMOT, AMZ2, ANAPC13, ANG, ANKLE1, ANKMY2, ANKRD13A, ANKRD6, ANP32B, APAF1, APLP1, APLP2, ARFIP1, ARG2, ARHGAP9, ARID2, ARL6IP1, ARSB, ASAP3, ASMTL, ATAD3A, ATF1, ATG2A, ATIC, ATP6V0A1, ATP6V0C, ATP6V0D1, ATP6V0E2, ATP6V1A, ATP6V1G2, ATP6V1H, ATP7B, ATXN7L2, AVEN, AVPI1, B9D2, BAG2, BAG3, BCCIP, BCLAF1, BCS1L, BDH1, BEND3, BHLHE40, BID, BIK, BLK, BLVRA, BLVRB, BMF, BMP6, BNIP3L, BOD1, BORCS7, BPHL, BRIX1, BRPF3, BTG2, BTK, C17orf58, C1orf53, C8orf33, CA2, CABLES1, CALM1, CAMLG, CARHSP1, CARMIL1, CBLB, CBX7, CCDC102A, CCDC24, CCDC43, CCDC59, CCDC6, CCDC86, CCDC92, CCM2L, CCNYL1, CCR7, CCT2, CD19, CD320, CD48, CD58, CD69, CD74, CD86, CDC25A, CDC42EP5, CDK19, CDK2AP2, CDK4, CDKN1A, CDKN2C, CDKN2D, CDR2L, CEP19, CEP20, CEP70, CERK, CERS2, CFAP119, CFD, CGN, CHCHD4, CHD7, CHRAC1, CHSY1, CLCC1, CLEC16A, CLIC4, CLIP2, CMIP, CMTM8, CNFN, CNIH2, COA7, COCH, COIL, COMT, CORO2A, COTL1, COX10, CPNE3, CPOX, CREG1, CRIP1, CRIP2, CRYM, CSK, CSRP1, CSRP2, CSTB, CTPS1, CTPS2, CTSB, CUEDC1, CUL1, CUL4A, CXADR, CXCL16, CYB5R1, CYB5R3, CYBRD1, CYP2R1, CYRIA, CYTIP, DACT3, DAD1, DAZAP2, DBNDD1, DCTD, DCTN6, DCXR, DDIT4, DDN, DDX21, DDX39A, DDX56, DEF8, DENND4B, DENND5A, DENND6B, DGCR6L, DGKQ, DHRS2, DHX37, DIS3L, DKC1, DLL3, DNAAF5, DNAI7, DNLZ, DNMT3B, DOK4, DPF1, DPH2, DSTN, DTWD1, DTX1, DUS3L, DYNC1H1, DYNLL2, DYRK1A, DYRK3, EARS2, ECE2, ECHS1, ECI2, ECPAS, EEF1AKMT1, EEF1B2, EEF1E1, EFNA1, EGR1, EGR2, EIF4E3, EIF4G2, ELOF1, ELP6, EMG1, ENC1, ENO2, EPB41L5, EPN1, ERRFI1, ESAM, ETFRF1, EVI2A, EVI2B, EWSR1, EXOSC7, EXOSC8, EXTL2, F11R, FAIM, FAM110A, FAM120B, FAM149B1, FAM167A, FAM216A, FAM217B, FAM234A, FAM241A, FAM89B, FASTKD2, FBH1, FBXL18, FBXO15, FBXO4, FCGRT, FCHSD2, FERMT3, FGD2, FGF9, FHIP2A, FHL1, FIZ1, FKBP11, FLNB, FNBP1, FOS, FOXC1, FOXO1, FOXO3, FOXO4, FRMD8, FSAF1, FSD1, FUCA1, FXYD5, G6PD, GABARAPL1, GABARAPL2, GADD45B, GAMT, GAPT, GAR1, GATM, GBE1, GBP1, GCDH, GCH1, GCHFR, GINS3, GIPC1, GLIPR2, GLMN, GLS, GM2A, GMEB2, GNG11, GNL3L, GOLGB1, GOLM2, GPATCH4, GPC2, GPER1, GPN1, GPR15, GPR160, GPR183, GPS2, GPSM2, GPT2, GPX4, GPX7, GRB2, GRK2, GRN, GRWD1, GSDMB, GSTO1, GTF2B, GTF2I, GTF2IRD2B, GTF3C2, GTF3C6, GTPBP6, H1-10, H1-2, H2AC18, H2AC19, H2AJ, H2BC21, H2BC5, H3-3B, HABP4, HAGH, HAUS7, HCFC1, HDDC2, HDGF, HEBP1, HECTD1, HERC1, HERC6, HERPUD1, HES6, HEY1, HEY2, HHEX, HK2, HLA-DMA, HLA-DMB, HLA-DOA, HLA-DPA1, HLA-DQA1, HLA-DRB4, HLA-E, HLTF, HMCES, HMGN2, HNRNPA1, HNRNPH3, HNRNPLL, HNRNPR, HOOK2, HPCAL1, HPSE, HSD17B8, HSDL2, HSPA1B, IBTK, ID1, ID3, IER3, IFFO1, IFI16, IFI35, IFNGR1, IFRD2, IFT43, IGSF3, IKZF1, IL17D, INF2, INTS10, INTS3, INTS6, IRAK1, IRAK2, IRF2BPL, ISOC2, ITFG2, ITGA4, ITGB1, ITGB7, ITM2B, ITM2C, ITPA, ITPKA, JADE1, JADE2, JAG2, JAK1, JARID2, JPT1, JSRP1, KAT2A, KBTBD2, KCNS3, KDM5B, KDSR, KEAP1, KIF1B, KIF3B, KIFC2, KLF9, KLHL14, KLHL42, KLHL5, KPNB1, L3MBTL2, LAMC1, LANCL2, LARP1B, LARS2, LBH, LCMT1, LFNG, LGALS1, LIN9, LIPA, LMNA, LMTK3, LPCAT3, LRCH4, LRP8, LRRC1, LRRC32, LRRFIP2, LRRK1, LSM12, LTA4H, LTV1, LUZP1, LYAR, LYRM7, LYSMD4, MAD2L2, MAK16, MAP1LC3B, MAP1S, MAP2K1, MAPKAPK2, MAPRE2, MARCKSL1, MAST3, MBD3, MCL1, MCM7, MCRS1, MDFIC, MED24, MEPCE, METTL1, METTL25, MEX3C, MFGE8, MFNG, MGST3, MIMS2, MIX23, MMACHC, MMADHC, MNS1, MPDU1, MPP1, MRPL20, MRPL24, MRPL27, MRPL3, MRPL35, MRPL45, MRPL46, MRPL50, MRPL54, MRPL58, MRPL9, MRPS18B, MRPS26, MRPS30, MRPS35, MRTO4, MS4A6A, MSI2, MSL3, MT1A, MT1E, MT1F, MT1G, MT1H, MT2A, MTFP1, MTHFD1L, MTHFS, MTIF2, MTX3, MYB, MYBL1, MYD88, MYH10, MYH11, MYH9, MYLIP, NAA15, NBN, NCKAP5L, NDRG4, NDUFA6, NDUFAF4, NDUFAF5, NDUFAF8, NDUFS3, NECAP2, NEK2, NEU1, NFIL3, NFKB1, NGDN, NHERF1, NIBAN2, NIP7, NLGN2, NMI, NMRK1, NOL11, NOL6, NOP16, NOSIP, NPC2, NPHP3, NPL, NPRL3, NQO2, NRDE2, NRGN, NRROS, NRXN2, NSMAF, NUB1, NUCKS1, NUDT15, NUDT6, NUMB, NUP188, NUP205, NUP35, NXF1, NXT1, OAS2, OAZ2, OCEL1, OGA, OSBPL2, PA2G4, PABPN1, PACSIN1, PAG1, PANK1, PAPSS1, PAQR3, PAQR8, PARP10, PBDC1, PBX2, PCGF1, PCMT1, PCTP, PCYOX1, PDCD2, PDCD5, PDE6D, PDLIM7, PDXK, PEMT, PEX16, PFAS, PFKFB3, PFKFB4, PFN2, PHF19, PHF2, PHF5A, PIGW, PILRB, PIM2, PITX1, PKIA, PLAAT3, PLD3, PLD6, PLIN2, PLIN3, PLS1, PLXNA3, PMAIP1, PMF1, PNKD, PNPT1, POGK, POLB, POLR1C, POLR1H, POLR3E, POTEM, PPIL1, PPM1E, PPP1R13B, PPP1R14B, PPP1R2, PPP1R21, PPP1R35, PPP2R1A, PPRC1, PRCP, PRDM10, PRDX2, PRELID3A, PRKAR1B, PRKCB, PRMT3, PRMT5, PRPH, PRRT3, PSAP, PSMB10, PSMB5, PSMG4, PTGER4, PTMS, PTPA, PTPN7, PTPRCAP, PTPRF, PTS, PTTG1, PTTG1IP, PUM3, PYM1, QTRT2, RAB11FIP1, RAB11FIP2, RAB11FIP5, RAB24, RAB31, RAB8B, RABEPK, RABGAP1, RABL3, RAD23A, RAD9A, RADX, RAN, RANBP1, RAPGEF2, RASAL1, RASD2, RASGRP3, RASL10A, RASSF2, RASSF6, RBM22, RBM23, RBM38, RBMX, RBPMS2, RCAN1, RCC2, RCOR2, REEP2, RFC1, RGCC, RGS19, RGS2, RHBDD2, RHOBTB3, RHOC, RIMS3, RIOK3, RIOX2, RIPOR1, RITA1, RNASE4, RND2, RNF135, RNF24, RNFT2, RPIA, RPL29, RPL36A, RPL6, RPP40, RPRD2, RPS6KA4, RRAS, RRBP1, RRP15, RRS1, RTN2, RTN3, RUBCNL, RYBP, S100A4, S1PR1, SALL2, SAT1, SBK1, SCD5, SCPEP1, SDCBP, SDHA, SEMA4D, SEMA4F, SENP6, SEPHS1, SEPHS2, SERPINB6, SERPINB9, SERPINE2, SERPINI1, SESN1, SET, SETMAR, SFXN4, SGK1, SGSH, SH3GLB2, SH3TC1, SLC16A3, SLC16A6, SLC19A1, SLC23A2, SLC25A13, SLC25A23, SLC25A4, SLC27A1, SLC2A3, SLC30A3, SLC35D4, SLC35F2, SLC38A1, SLC38A5, SLC39A10, SLC39A3, SLC43A3, SLC44A1, SLC44A2, SLC45A3, SLC5A6, SLC66A2, SLC7A1, SLC8B1, SLFN11, SLTM, SMARCB1, SMG5, SMIM11, SMIM14, SMYD2, SNAP23, SNRNP40, SNTB1, SNUPN, SNX10, SNX29, SORD, SORT1, SPAG1, SPAG7, SPAG9, SPATA7, SPI1, SPINT2, SPIRE1, SPRY1, SREBF1, SRGN, SRM, SRP72, SRSF1, SRSF7, SSPN, STAG1, STAG2, STARD10, STK17B, STMN3, STX3, SUMO3, SUN1, SUN2, SURF6, SUSD3, SUV39H1, SYNCRIP, SYNGR1, SYT11, TACC1, TACO1, TADA1, TANK, TAX1BP3, TBC1D16, TBC1D7, TCEA2, TCEAL3, TCERG1, TCFL5, TCTN1, TENT5C, TESK2, TFB2M, THOC6, THUMPD2, TIA1, TIMCC, TIMM10, TIMM21, TIPARP, TK1, TLK1, TM7SF2, TMBIM4, TMED1, TMEM126A, TMEM145, TMEM14A, TMEM154, TMEM158, TMEM179B, TMEM184B, TMEM250, TMEM268, TMEM87A, TMOD2, TMPO, TMX2, TNFRSF17, TNFSF9, TNK2, TOB1, TOE1, TOMM40, TOMM40L, TOR1A, TOX2, TPMT, TPRG1L, TPST1, TPST2, TRAFD1, TRAPPC13, TRIM21, TRIM22, TRIM4, TRIM6, TRIM8, TRIP13, TRIP6, TRMT1, TRMT11, TRMT6, TRMT61A, TSC22D3, TSEN2, TSPAN13, TSPAN4, TSPAN9, TSPO, TSR1, TSSC4, TST, TTC27, TTLL12, TUBB2A, TUBB2B, TUBB3, TUBB4B, TUBG2, TUFT1, TXNDC15, TXNIP, TYMS, TYSND1, TYW3, U2AF2, UBE2A, UBE2C, UBE2D4, UBE2H, UBE2J1, UBIAD1, UBQLN4, UBTD1, UBTF, UBXN8, UCK2, UCP2, UNC45A, UNG, UPK3BL1, UPP1, URB2, URI1, USB1, USP13, UTP15, UTP18, VAMP1, VASH2, VAT1, VCL, VMA12, VMP1, VPS36, VPS37D, VPS8, VRK2, VRK3, WARS2, WDR12, WDR19, WDR4, WDR74, WIPF1, WIPI2, WNK1, XPO4, XPOT, XRCC5, YARS2, YDJC, YPEL3, YPEL5, YRDC, ZBED5, ZBTB14, ZBTB2, ZBTB42, ZC2HC1A, ZC3HC1, ZDHHC8, ZFAND6, ZFP91, ZFX, ZFY, ZMAT3, ZMYM6, ZMYND11, ZNF217, ZNF33B, ZNF362, ZNF385A, ZNF532, ZNF614, ZNF689, ZNF692, ZNF775, ZNF791, ZNF827, ZNF830, ZNHIT1, ZPR1, ZSCAN16, ZSWIM4, ZSWIM6, ZZZ3
Column: oncotarget-06-5735-s003.xlsx-Sheet1-SYMBOL
Caption: pathways affected by exposure to the HDACi were provided by applying the GSEA algorithm (**Supplementary Table 5**)

Paper: PMC4467398
